Paper: PMC6462226
Gene lists read by software from the paper's tables and supplementary files (Rummagene). Names were converted to human gene symbols, whatever the organism studied; row order is not kept.

Column: v1.xml-Table_2-Unnamed_0
Genes (7): IL6 IL10 PRB1 CDK4 PDCD1 IL15 EGR2
